Source: Rummagene, which extracts columns of genes from supplementary tables. Genes are given as human symbols even where the study used another organism, and not in the table's order.

Genes (18): CRIPTO, DLL3, DNAI2, ENO2, FNIP1, HACD2, HLA-DQA2, KDM4D, KIAA1217, LAS1L, LGALS1, MAP3K6, NUCLEOLIN, PRICKLE3, PTPRM, THOC7, UBN2, ZNF177
Column: 41540_2019_90_MOESM4_ESM.xlsx-BRCA_GeneSets-Unnamed_508
Caption: of the data, the clusters of co-expression (subsequently referred to as modules, Supplemental Table **2**)  Supplemental Table 2

Genes (20): DMBT1, DNAJA4, DQX1, ENPP1, FOXJ3, HACD3, HLA-DQB1, HPSE, KDM7A, KIAA1549L, LGALSL, LGR5, MAP6, NDC1, PRKACA, PYGM, TDRD10, TKT, UBXN2A, ZNF182
Column: 41540_2019_90_MOESM4_ESM.xlsx-BRCA_GeneSets-Unnamed_509
Caption: of the data, the clusters of co-expression (subsequently referred to as modules, Supplemental Table **2**)  Supplemental Table 2

Genes (17): DMC1, DND1, ENPP3, HACL1, HS3ST1, KHDC1, KIF7, LGR4, LIMA1, MAPK8IP1, NDC80, PRKAR1B, RAB3C, TEK, TLE2, UBXN7, ZNF264
Column: 41540_2019_90_MOESM4_ESM.xlsx-BRCA_GeneSets-Unnamed_510
Caption: of the data, the clusters of co-expression (subsequently referred to as modules, Supplemental Table **2**)  Supplemental Table 2

Genes (18): DMP1, DNMT3L, DRC3, ENPP4, FRA10AC1, HADH, HS3ST2, KHDRBS3, KIF26B, LHFPL1, MAPK13, NDUFA9, PRKCSH, RAB39B, TESC, TMA7, UHMK1, ZNF266
Column: 41540_2019_90_MOESM4_ESM.xlsx-BRCA_GeneSets-Unnamed_511
Caption: of the data, the clusters of co-expression (subsequently referred to as modules, Supplemental Table **2**)  Supplemental Table 2

Genes (17): DNAH2, DNTT, DRG2, ENPP5, HAT1, HLA-DRA, HS3ST3B1, KIRREL1, LHX2, LIMS2, NDUFS6, PRM2, RAMP2, TFPI, TMEM42, UPK3B, ZNF331
Column: 41540_2019_90_MOESM4_ESM.xlsx-BRCA_GeneSets-Unnamed_512
Caption: of the data, the clusters of co-expression (subsequently referred to as modules, Supplemental Table **2**)  Supplemental Table 2

Genes (17): DNAH3, DPEP3, ENTPD3, HBP1, HLA-DRB1, HSD11B1, KLF9, LHX8, MARK4, NEIL3, PRMT2, RAMP3, TGFBR3, TMEM63A, TRMT9B, USP34, ZNF396
Column: 41540_2019_90_MOESM4_ESM.xlsx-BRCA_GeneSets-Unnamed_513
Caption: of the data, the clusters of co-expression (subsequently referred to as modules, Supplemental Table **2**)  Supplemental Table 2

Genes (19): DNAH9, DPF1, DUSP4, EPB41L1, FSD1L, HCCS, HSPA6, KIAA1755, KLF10, LIG1, LINGO2, MAST2, NEK2, PRPF31, RAPGEF3, THBD, TMEM91, VHL, ZNF397
Column: 41540_2019_90_MOESM4_ESM.xlsx-BRCA_GeneSets-Unnamed_514
Caption: of the data, the clusters of co-expression (subsequently referred to as modules, Supplemental Table **2**)  Supplemental Table 2

Genes (18): DNAH17, DPF3, DUSP5, EPB41L4A, HCFC2, HLA-DRB3, HTRA4, KIF1B, KLF12, LIN9, LIPG, MAST3, NEMP1, RAPGEF5, THRSP, TMEM115, VSX1, ZNF398
Column: 41540_2019_90_MOESM4_ESM.xlsx-BRCA_GeneSets-Unnamed_515
Caption: of the data, the clusters of co-expression (subsequently referred to as modules, Supplemental Table **2**)  Supplemental Table 2

Genes (18): DNAI2, DPH5, DUSP10, FUBP1, HDDC3, HLA-DRB4, HVCN1, KIFC3, KLHL3, LIN28B, LMO4, MBD3, NEMP2, PRR7, RASGRP3, THSD7A, WBP2NL, ZNF426
Column: 41540_2019_90_MOESM4_ESM.xlsx-BRCA_GeneSets-Unnamed_516
Caption: of the data, the clusters of co-expression (subsequently referred to as modules, Supplemental Table **2**)  Supplemental Table 2

Genes (17): DNAJA4, DPP6, DUSP16, EPB41L5, FUBP3, HDX, ICAM1, KIRREL3, KLK4, LIN54, MBOAT7, NKRF, PRR12, RASIP1, THSD7B, WDR11, ZNF430
Column: 41540_2019_90_MOESM4_ESM.xlsx-BRCA_GeneSets-Unnamed_517
Caption: of the data, the clusters of co-expression (subsequently referred to as modules, Supplemental Table **2**)  Supplemental Table 2

Genes (15): DND1, DPPA4, EPHA10, FUNDC2, HEATR5A, HLA-DRB5, ICAM2, KIT, KNDC1, MCOLN1, PRR19, RASL11A, TIE1, TNK2, ZNF439
Column: 41540_2019_90_MOESM4_ESM.xlsx-BRCA_GeneSets-Unnamed_518
Caption: of the data, the clusters of co-expression (subsequently referred to as modules, Supplemental Table **2**)  Supplemental Table 2

Genes (17): CNOT12, DNMT3L, DPY19L2, DUSP28, EPN3, FXR1, HEATR5B, ICAM3, KLF5, KRT80, MCUR1, NMU, PRRC2A, RASL12, TIMP4, WNK1, ZNF440
Column: 41540_2019_90_MOESM4_ESM.xlsx-BRCA_GeneSets-Unnamed_519
Caption: of the data, the clusters of co-expression (subsequently referred to as modules, Supplemental Table **2**)  Supplemental Table 2

Genes (19): CCDC80, DNTT, DYDC2, EPS8L1, FYTTD1, HECTD1, HLA-E, ICOS, KLF8, LAMA1, LMBR1, MDK, NOL4, PSENEN, RBP4, TJP1, TNRC6A, WSB1, ZNF442
Column: 41540_2019_90_MOESM4_ESM.xlsx-BRCA_GeneSets-Unnamed_520
Caption: of the data, the clusters of co-expression (subsequently referred to as modules, Supplemental Table **2**)  Supplemental Table 2

Genes (17): DPEP1, DPYSL4, DYNC1I2, ERBB3, HECTD2, HLA-F, IDO1, KLF11, LAMA2, LMNB1, MEA1, NOL10, PSMC4, RBP7, TMEM37, TNS2, ZNF443
Column: 41540_2019_90_MOESM4_ESM.xlsx-BRCA_GeneSets-Unnamed_521
Caption: of the data, the clusters of co-expression (subsequently referred to as modules, Supplemental Table **2**)  Supplemental Table 2

Genes (18): DPEP3, DRD2, DYNC2H1, ERBB4, G3BP2, HELQ, HLA-G, IFFO1, KLF13, LAMA4, LMNB2, MED10, NOM1, PSMD2, RBPMS2, TMEM47, XRCC2, ZNF451
Column: 41540_2019_90_MOESM4_ESM.xlsx-BRCA_GeneSets-Unnamed_522
Caption: of the data, the clusters of co-expression (subsequently referred to as modules, Supplemental Table **2**)  Supplemental Table 2

Genes (17): DPF1, DRD3, DYNLRB2, EREG, GAB1, HERC1, IFI16, KLHL13, LAMB1, LMO1, MED12, NOP2, PSMD8, RCAN2, TMEM88, YBEY, ZNF486
Column: 41540_2019_90_MOESM4_ESM.xlsx-BRCA_GeneSets-Unnamed_523
Caption: of the data, the clusters of co-expression (subsequently referred to as modules, Supplemental Table **2**)  Supplemental Table 2

Genes (17): DPF3, DRD5, DZANK1, ERGIC1, GABPA, HERC4, HLX, IFI27L2, KLHL29, LAMC1, MED16, NOXO1, PSMG3, RELN, TMEM100, TPCN1, ZBED6
Column: 41540_2019_90_MOESM4_ESM.xlsx-BRCA_GeneSets-Unnamed_524
Caption: of the data, the clusters of co-expression (subsequently referred to as modules, Supplemental Table **2**)  Supplemental Table 2

Genes (19): DPH5, DRICH1, DZIP3, ERICH3, GALK2, HHEX, HMGA1, IFI30, KLK5, LAMP5, LIX1L, MED18, NPPC, PSTK, RERGL, TMEM132C, TRPV1, ZBTB8A, ZNF514
Column: 41540_2019_90_MOESM4_ESM.xlsx-BRCA_GeneSets-Unnamed_525
Caption: of the data, the clusters of co-expression (subsequently referred to as modules, Supplemental Table **2**)  Supplemental Table 2

Genes (19): DPP6, DRP2, ECI2, ESPN, GALNT4, HIBCH, HMOX1, IFNA1, KLK6, LATS2, LMCD1, MED20, NPW, PTMS, RFTN1, TMEM170B, TSC1, ZBTB38, ZNF549
Column: 41540_2019_90_MOESM4_ESM.xlsx-BRCA_GeneSets-Unnamed_526
Caption: of the data, the clusters of co-expression (subsequently referred to as modules, Supplemental Table **2**)  Supplemental Table 2

Genes (16): DPPA4, DSC1, EDDM3B, ESR1, HIPK1, IFNG, KLK7, LAYN, LMNA, NRM, PTOV1, RFX6, TMEM255B, TSPYL2, ZBTB43, ZNF558
Column: 41540_2019_90_MOESM4_ESM.xlsx-BRCA_GeneSets-Unnamed_527
Caption: of the data, the clusters of co-expression (subsequently referred to as modules, Supplemental Table **2**)  Supplemental Table 2

Genes (19): DPY19L2, DSCAM, EEF1A1, ESRRG, GATC, HIPK3, HPSE, IGFLR1, KLK8, LCA5, LMO7, MED26, NRTN, PTPN23, RGS5, TMTC1, TTC3, ZC3H7A, ZNF559
Column: 41540_2019_90_MOESM4_ESM.xlsx-BRCA_GeneSets-Unnamed_528
Caption: of the data, the clusters of co-expression (subsequently referred to as modules, Supplemental Table **2**)  Supplemental Table 2

Genes (16): EEF1A2, ETNK2, GCA, HLTF, HS3ST1, KLK10, LCAT, LMOD1, MED29, NSD2, PTTG2, RHOJ, TNMD, TTC17, ZC3H7B, ZNF562
Column: 41540_2019_90_MOESM4_ESM.xlsx-BRCA_GeneSets-Unnamed_529
Caption: of the data, the clusters of co-expression (subsequently referred to as modules, Supplemental Table **2**)  Supplemental Table 2

Genes (15): DPYSL4, DRC8, ETNPPL, GCC2, HMG20A, HS3ST2, KLK11, LGALS1, MEX3D, NUDT5, RHOQ, TNXB, TTC21A, ZC3HAV1, ZNF563
Column: 41540_2019_90_MOESM4_ESM.xlsx-BRCA_GeneSets-Unnamed_530
Caption: of the data, the clusters of co-expression (subsequently referred to as modules, Supplemental Table **2**)  Supplemental Table 2

Genes (17): DRD2, DSPP, EFCAB6, EVA1B, GCLC, HMGB1, HS3ST3B1, IGSF6, KLK12, LGR5, MFN2, NUDT19, PVR, RHOU, TUBGCP2, ZFAND6, ZNF564
Column: 41540_2019_90_MOESM4_ESM.xlsx-BRCA_GeneSets-Unnamed_531
Caption: of the data, the clusters of co-expression (subsequently referred to as modules, Supplemental Table **2**)  Supplemental Table 2

Genes (16): DRD3, DTWD2, EFCAB12, EVL, HMGN1, HSD11B1, KMO, LIMA1, MFSD12, NUF2, PWP2, RNF125, TRABD2B, TUSC2, ZFHX2, ZNF577
Column: 41540_2019_90_MOESM4_ESM.xlsx-BRCA_GeneSets-Unnamed_532
Caption: of the data, the clusters of co-expression (subsequently referred to as modules, Supplemental Table **2**)  Supplemental Table 2

Genes (15): DRD5, EFCC1, GEMIN2, HMGN4, HSPA6, IKZF1, KRABD1, LOC728392, MGAT4B, PYGB, RNF180, TRIM68, UBA3, ZKSCAN1, ZNF611
Column: 41540_2019_90_MOESM4_ESM.xlsx-BRCA_GeneSets-Unnamed_533
Caption: of the data, the clusters of co-expression (subsequently referred to as modules, Supplemental Table **2**)  Supplemental Table 2

Genes (17): DRICH1, DUSP21, EFHB, EXD3, GEMIN5, HNRNPA0, HTRA4, IKZF3, KRT5, LIMS2, MGAT5, QTRT1, ROBO4, TSC22D1, UBQLNL, ZMAT3, ZNF627
Column: 41540_2019_90_MOESM4_ESM.xlsx-BRCA_GeneSets-Unnamed_534
Caption: of the data, the clusters of co-expression (subsequently referred to as modules, Supplemental Table **2**)  Supplemental Table 2

Genes (15): DRP2, DUX1, EFHC1, F7, GFM2, HNRNPA1, HVCN1, IL1B, KRT6A, NUP155, RAB8A, TSPAN7, UBR4, ZNF3, ZNF652
Column: 41540_2019_90_MOESM4_ESM.xlsx-BRCA_GeneSets-Unnamed_535
Caption: of the data, the clusters of co-expression (subsequently referred to as modules, Supplemental Table **2**)  Supplemental Table 2

Genes (16): DSC1, EFHD1, FAAH, GGCX, ICAM1, IL1RN, KRT6B, LONRF3, MIB2, NUP205, RAB11B, RSPO3, TSPY8, UIMC1, ZNF12, ZNF665
Column: 41540_2019_90_MOESM4_ESM.xlsx-BRCA_GeneSets-Unnamed_536
Caption: of the data, the clusters of co-expression (subsequently referred to as modules, Supplemental Table **2**)  Supplemental Table 2

Genes (18): DSCAM, EFR3B, FAAH2, GHITM, HNRNPC, ICAM2, IL2, KRT6C, LOXL4, LPAR2, MID1IP1, NUSAP1, RAB11FIP5, RUNDC3B, TRARG1, ULK3, ZNF14, ZNF669
Column: 41540_2019_90_MOESM4_ESM.xlsx-BRCA_GeneSets-Unnamed_537
Caption: of the data, the clusters of co-expression (subsequently referred to as modules, Supplemental Table **2**)  Supplemental Table 2

Genes (17): DUX5, EGF, FAH, GIN1, HNRNPCL1, ICAM3, IL2RA, KRT7, LPAR3, LRFN4, MIDN, OCIAD2, RABAC1, S1PR1, TXNIP, UQCRC1, ZNF700
Column: 41540_2019_90_MOESM4_ESM.xlsx-BRCA_GeneSets-Unnamed_538
Caption: of the data, the clusters of co-expression (subsequently referred to as modules, Supplemental Table **2**)  Supplemental Table 2

Genes (15): E2F4, FAIM2, GK5, HNRNPF, ICOS, IL2RB, KRT13, LPCAT4, LRP8, MIER2, OIP5, RAC1, USHBP1, ZNF37A, ZNF701
Column: 41540_2019_90_MOESM4_ESM.xlsx-BRCA_GeneSets-Unnamed_539
Caption: of the data, the clusters of co-expression (subsequently referred to as modules, Supplemental Table **2**)  Supplemental Table 2

Genes (16): DSPP, EDA, EHF, FAM3B, GKAP1, HNRNPH3, IDO1, IL2RG, KRT14, LPIN1, LRPPRC, ONECUT2, RAD23A, USP19, VIP, ZNF709
Column: 41540_2019_90_MOESM4_ESM.xlsx-BRCA_GeneSets-Unnamed_540
Caption: of the data, the clusters of co-expression (subsequently referred to as modules, Supplemental Table **2**)  Supplemental Table 2

Genes (18): DTWD2, EDA2R, EHMT1, FAM47E-STBD1, GLB1, HNRNPR, IFFO1, IL3RA, KRT15, LOX, LRP12, LRR1, MIIP, RANBP3, SAMD13, USP20, VIPR2, ZNF713
Column: 41540_2019_90_MOESM4_ESM.xlsx-BRCA_GeneSets-Unnamed_541
Caption: of the data, the clusters of co-expression (subsequently referred to as modules, Supplemental Table **2**)  Supplemental Table 2

Genes (18): CCDC80, DTX2, EDAR, EID2B, FAM53A, GLMN, HOMER2, IFI16, KRT16, LOXL1, LRRC34, LRRC8B, ORC1, RAP1GAP2, SCARA5, USP24, VWF, ZNF721
Column: 41540_2019_90_MOESM4_ESM.xlsx-BRCA_GeneSets-Unnamed_542
Caption: of the data, the clusters of co-expression (subsequently referred to as modules, Supplemental Table **2**)  Supplemental Table 2

Genes (16): EDDM3A, ELMOD3, GARIN5A, GLRX3, HOOK1, IFI27L2, IL6R, KRT17, LOXL2, LRRC8D, ORC6, RAPSN, SCARF1, USP47, ZNF57, ZNF749
Column: 41540_2019_90_MOESM4_ESM.xlsx-BRCA_GeneSets-Unnamed_543
Caption: of the data, the clusters of co-expression (subsequently referred to as modules, Supplemental Table **2**)  Supplemental Table 2

Genes (19): DUSP21, EFHC2, ELOVL2, FAM81B, GLTP, HPF1, IFI30, IL7, KRT23, LPAR1, LRRC41, LRRN1, OTULIN, RARG, SCN1B, USP48, WDR81, ZNF763, ZNF77
Column: 41540_2019_90_MOESM4_ESM.xlsx-BRCA_GeneSets-Unnamed_544
Caption: of the data, the clusters of co-expression (subsequently referred to as modules, Supplemental Table **2**)  Supplemental Table 2

Genes (18): DUX1, EGR4, ELOVL5, GLUD1, HPS3, IFNA1, IL7R, LPP, LRRC42, LSMEM2, OTX1, RASL10B, SACK1E, SCN3A, VAMP1, WNT11, ZNF785, ZNF85
Column: 41540_2019_90_MOESM4_ESM.xlsx-BRCA_GeneSets-Unnamed_545
Caption: of the data, the clusters of co-expression (subsequently referred to as modules, Supplemental Table **2**)  Supplemental Table 2

Genes (15): EIF1AY, ELP2, GLUD2, HPS5, IFNG, IL10, KRT86, LRCH2, LSM4, LTBP1, SCN3B, VILL, ZNF366, ZNF786, ZNF93
Column: 41540_2019_90_MOESM4_ESM.xlsx-BRCA_GeneSets-Unnamed_546
Caption: of the data, the clusters of co-expression (subsequently referred to as modules, Supplemental Table **2**)  Supplemental Table 2

Genes (16): ELANE, GNAI3, HS2ST1, IGFLR1, IL10RA, LIX1L, LRMDA, LSM10, LTF, PANK1, RAVER1, SCN4A, TSLIG3C, VPS8, ZNF100, ZNF385D
Column: 41540_2019_90_MOESM4_ESM.xlsx-BRCA_GeneSets-Unnamed_547
Caption: of the data, the clusters of co-expression (subsequently referred to as modules, Supplemental Table **2**)  Supplemental Table 2

Genes (16): DUX5, EEIG1, ELAVL2, GNAQ, HSD17B4, KYNU, LMCD1, LRP1, LSMEM1, LY6D, PANK2, RBM10, SCN4B, VPS13D, ZNF107, ZNF791
Column: 41540_2019_90_MOESM4_ESM.xlsx-BRCA_GeneSets-Unnamed_548
Caption: of the data, the clusters of co-expression (subsequently referred to as modules, Supplemental Table **2**)  Supplemental Table 2

Genes (16): E2F4, EEIG2, ELAVL4, EMX1, GNB5, HSDL2, IL12B, L3MBTL3, LMNA, LRP4, LSR, PANX2, RBM14, SCN7A, VSIG2, ZNF800
Column: 41540_2019_90_MOESM4_ESM.xlsx-BRCA_GeneSets-Unnamed_549
Caption: of the data, the clusters of co-expression (subsequently referred to as modules, Supplemental Table **2**)  Supplemental Table 2

Genes (19): ECEL1, ELK1, ENO2, FAM110B, GNG5, HSPA4, IGSF6, IL12RB1, L3MBTL4, LMO7, LRRC4C, LSS, LYPD1, PAQR4, RBM42, SCN9A, WASL, ZNF136, ZNF823
Column: 41540_2019_90_MOESM4_ESM.xlsx-BRCA_GeneSets-Unnamed_550
Caption: of the data, the clusters of co-expression (subsequently referred to as modules, Supplemental Table **2**)  Supplemental Table 2

Genes (18): EDA, ENPP1, FAM110C, GNPDA2, HSPA5, IL15, LAD1, LMOD1, LRRC15, LYAR, LZTS3, MLF2, PAQR5, RETREG2, SDK1, WDR6, ZNF138, ZNF844
Column: 41540_2019_90_MOESM4_ESM.xlsx-BRCA_GeneSets-Unnamed_551
Caption: of the data, the clusters of co-expression (subsequently referred to as modules, Supplemental Table **2**)  Supplemental Table 2

Genes (17): EDA2R, ELSPBP1, ENPP3, FAM120A, GNS, HSPA9, IKZF1, IL15RA, LAMB3, LRRC17, MALL, MLLT1, PARD3, REX1BD, SEL1L2, WDR27, ZNF141
Column: 41540_2019_90_MOESM4_ESM.xlsx-BRCA_GeneSets-Unnamed_552
Caption: of the data, the clusters of co-expression (subsequently referred to as modules, Supplemental Table **2**)  Supplemental Table 2

Genes (18): EDAR, EMID1, ENPP4, FAM120AOS, GOLT1B, HSPA13, IKZF3, IL16, LAMC2, LRRC32, M6PR, MAML2, MMS19, PARP2, RFX2, WDR82, ZNF148, ZSWIM6
Column: 41540_2019_90_MOESM4_ESM.xlsx-BRCA_GeneSets-Unnamed_553
Caption: of the data, the clusters of co-expression (subsequently referred to as modules, Supplemental Table **2**)  Supplemental Table 2

Genes (17): EDDM3A, ENPP5, EPB42, FAM120C, GOT1, HSPE1, IL17RA, IL1B, LAMC3, LRRC75A, MAD2L1, MAMLD1, MOGS, PARPBP, RFXANK, SELP, ZNF160
Column: 41540_2019_90_MOESM4_ESM.xlsx-BRCA_GeneSets-Unnamed_554
Caption: of the data, the clusters of co-expression (subsequently referred to as modules, Supplemental Table **2**)  Supplemental Table 2

Genes (18): EFHC2, ENTPD3, EPHA5, GPBP1, HTATSF1, IL18, IL1RN, LARGE2, LSAMP, MAD2L2, MAP2, MOV10, NIBAN1, PATL1, RGS14, SEMA3G, YLPM1, ZNF177
Column: 41540_2019_90_MOESM4_ESM.xlsx-BRCA_GeneSets-Unnamed_555
Caption: of the data, the clusters of co-expression (subsequently referred to as modules, Supplemental Table **2**)  Supplemental Table 2

Genes (18): EGR4, EPB41L1, FAM135B, GPBP1L1, HUS1, IL18BP, IL2, LARP6, LOC728392, LSM11, MAGEB1, MAP3K5, MPND, PBK, RHBDD1, SEMA6A, YTHDC1, ZNF182
Column: 41540_2019_90_MOESM4_ESM.xlsx-BRCA_GeneSets-Unnamed_556
Caption: of the data, the clusters of co-expression (subsequently referred to as modules, Supplemental Table **2**)  Supplemental Table 2

Genes (17): EIF1AY, EPB41L4A, EPPIN, FAM174B, GPD2, HYKK, IL18R1, IL2RA, LBP, LTBP2, MAGOH, MAP3K8, MPZ, PCLAF, RHCG, SEMA6D, ZBED5
Column: 41540_2019_90_MOESM4_ESM.xlsx-BRCA_GeneSets-Unnamed_557
Caption: of the data, the clusters of co-expression (subsequently referred to as modules, Supplemental Table **2**)  Supplemental Table 2

Genes (13): ELANE, EPS8L3, FAM184B, GPN1, IL18RAP, IL2RB, LBR, LUM, MAP3K21, MRM2, PCNA, ZBTB7A, ZNF253
Column: 41540_2019_90_MOESM4_ESM.xlsx-BRCA_GeneSets-Unnamed_558
Caption: of the data, the clusters of co-expression (subsequently referred to as modules, Supplemental Table **2**)  Supplemental Table 2

Genes (17): ELAVL2, EPB41L5, EPX, FAM185A, GPN3, ICE2, IL21R, IL2RG, LUZP1, MAGOHB, MAP10, MRPL2, PCNT, RING1, SESN1, ZBTB40, ZNF254
Column: 41540_2019_90_MOESM4_ESM.xlsx-BRCA_GeneSets-Unnamed_559
Caption: of the data, the clusters of co-expression (subsequently referred to as modules, Supplemental Table **2**)  Supplemental Table 2

Genes (16): CILK1, ELAVL4, EPHA10, FAM186A, GPR27, IL23A, IL3RA, LCN2, LXN, MAMSTR, MAPK4, MRPL4, PCSK1N, SGCA, ZC3H4, ZNF257
Column: 41540_2019_90_MOESM4_ESM.xlsx-BRCA_GeneSets-Unnamed_560
Caption: of the data, the clusters of co-expression (subsequently referred to as modules, Supplemental Table **2**)  Supplemental Table 2

Genes (16): ELK1, ERN1, FAM193A, GRPEL2, IDH3A, IL32, LDHB, LY6H, MAP7D2, MAPRE2, MRPL11, PDCD5, RNF113A, SGCE, ZDHHC3, ZNF264
Column: 41540_2019_90_MOESM4_ESM.xlsx-BRCA_GeneSets-Unnamed_561
Caption: of the data, the clusters of co-expression (subsequently referred to as modules, Supplemental Table **2**)  Supplemental Table 2

Genes (16): EPN3, ERN2, GRSF1, IFNAR1, IL6R, INPP5D, INSYN2A, LEFTY2, MAFB, MARK1, MRPL14, PDCD11, RNF126, SGCG, ZDHHC17, ZNF266
Column: 41540_2019_90_MOESM4_ESM.xlsx-BRCA_GeneSets-Unnamed_562
Caption: of the data, the clusters of co-expression (subsequently referred to as modules, Supplemental Table **2**)  Supplemental Table 2

Genes (18): ELSPBP1, EPS8L1, ESRRB, GASK1B, GTF2A1, IFNLR1, IL7, INSL3, LEMD1, MAGEH1, MAPK14, MATN4, MRPL20, PDHA1, RNF216, SH2D3C, ZFC3H1, ZNF273
Column: 41540_2019_90_MOESM4_ESM.xlsx-BRCA_GeneSets-Unnamed_563
Caption: of the data, the clusters of co-expression (subsequently referred to as modules, Supplemental Table **2**)  Supplemental Table 2

Genes (18): EMID1, ERBB3, EVX1, GTF2A2, IFT57, IL7R, IPCEF1, LGALS7B, MAGEL2, MARCKSL1, MDFI, MRPL21, PDIA6, PRXL2B, ROM1, SH3BP5, ZFYVE1, ZNF331
Column: 41540_2019_90_MOESM4_ESM.xlsx-BRCA_GeneSets-Unnamed_564
Caption: of the data, the clusters of co-expression (subsequently referred to as modules, Supplemental Table **2**)  Supplemental Table 2

Genes (18): ATOSA, EPB42, ERBB4, EXTL1, GTF2B, IFT80, IL10, IRF1, LGR6, LOX, MASTL, MELTF, MRPL34, PDSS1, RP9, SH3D19, ZFYVE26, ZNF396
Column: 41540_2019_90_MOESM4_ESM.xlsx-BRCA_GeneSets-Unnamed_565
Caption: of the data, the clusters of co-expression (subsequently referred to as modules, Supplemental Table **2**)  Supplemental Table 2

Genes (18): EPHA5, EREG, EYA1, FAM221B, GTF2H1, IFT81, IL10RA, IRF2, LGSN, LOXL1, MBIP, MET, MRPL54, PEX5, RPL7L1, SHANK3, ZFYVE28, ZNF397
Column: 41540_2019_90_MOESM4_ESM.xlsx-BRCA_GeneSets-Unnamed_566
Caption: of the data, the clusters of co-expression (subsequently referred to as modules, Supplemental Table **2**)  Supplemental Table 2

Genes (17): ERGIC1, EYA4, FAM222A, GTF2I, IGBP1, IRF3, LIF, LOXL2, MAN1A1, MCM2, MEX3A, MRPS12, PFN2, RPL41, SHE, ZHX2, ZNF398
Column: 41540_2019_90_MOESM4_ESM.xlsx-BRCA_GeneSets-Unnamed_567
Caption: of the data, the clusters of co-expression (subsequently referred to as modules, Supplemental Table **2**)  Supplemental Table 2

Genes (18): EPPIN, ERICH3, F2, FAM234B, GTF3C3, IGIP, IL12B, IRF5, LPAR1, MAN1C1, MCM3, MEX3B, MRPS18A, PGAM5, RPP21, SHROOM4, ZNF33B, ZNF426
Column: 41540_2019_90_MOESM4_ESM.xlsx-BRCA_GeneSets-Unnamed_568
Caption: of the data, the clusters of co-expression (subsequently referred to as modules, Supplemental Table **2**)  Supplemental Table 2

Genes (18): EPS8L3, ESPN, F2RL3, FAM241A, GTPBP8, IGSF3, IL12RB1, IRF8, LPAR6, MAP1A, MCM3AP, MFAP3L, MRPS18B, PGD, RPS6KA4, SKAP2, ZNF35, ZNF430
Column: 41540_2019_90_MOESM4_ESM.xlsx-BRCA_GeneSets-Unnamed_569
Caption: of the data, the clusters of co-expression (subsequently referred to as modules, Supplemental Table **2**)  Supplemental Table 2

Genes (18): EPX, ESR1, F9, FANK1, GUF1, IK, IL15, ISG20, LPP, MAP3K20, MCM5, MFGE8, MRPS25, PHB2, RPS8, SLC7A10, ZNF114, ZNF439
Column: 41540_2019_90_MOESM4_ESM.xlsx-BRCA_GeneSets-Unnamed_570
Caption: of the data, the clusters of co-expression (subsequently referred to as modules, Supplemental Table **2**)  Supplemental Table 2

Genes (15): ESRRG, IKZF5, IL15RA, ITGA4, LRCH1, MAP4, MCM6, MFHAS1, MRTO4, PDE10A, PHF6, RPS15, SLC16A7, ZNF132, ZNF440
Column: 41540_2019_90_MOESM4_ESM.xlsx-BRCA_GeneSets-Unnamed_571
Caption: of the data, the clusters of co-expression (subsequently referred to as modules, Supplemental Table **2**)  Supplemental Table 2

Genes (18): ERN1, ETFDH, F13B, FARP2, GXYLT1, IL13RA1, IL16, ITGAL, LRCH2, MAP4K4, MCM7, MFSD2A, MTCH1, PHF19, RPUSD3, SLC19A3, ZNF219, ZNF442
Column: 41540_2019_90_MOESM4_ESM.xlsx-BRCA_GeneSets-Unnamed_572
Caption: of the data, the clusters of co-expression (subsequently referred to as modules, Supplemental Table **2**)  Supplemental Table 2

Genes (17): ERN2, ETNK2, FABP1, FASN, GYG1, IL17RA, IMMP1L, ITGAM, LRFN5, MAP4K5, MCM8, MTMR14, PHLDA2, RRP1, SLC35F1, ZNF333, ZNF443
Column: 41540_2019_90_MOESM4_ESM.xlsx-BRCA_GeneSets-Unnamed_573
Caption: of the data, the clusters of co-expression (subsequently referred to as modules, Supplemental Table **2**)  Supplemental Table 2

Genes (17): ERVMER34-1, ETNPPL, FBP1, IL18, IMMT, ITGAX, LRIG3, MACROH2A1, MAPK7, MCM10, MTOR, PHYH, RRP12, SLC35G2, TLCD3B, ZNF354A, ZNF451
Column: 41540_2019_90_MOESM4_ESM.xlsx-BRCA_GeneSets-Unnamed_574
Caption: of the data, the clusters of co-expression (subsequently referred to as modules, Supplemental Table **2**)  Supplemental Table 2

Genes (17): DIPK1C, ESRRB, EVA1B, FBXL2, HACD2, IL18BP, IMP3, ITGB2, LRMDA, MARVELD1, MGP, MUL1, PIF1, RRP36, SLC38A11, ZNF354B, ZNF486
Column: 41540_2019_90_MOESM4_ESM.xlsx-BRCA_GeneSets-Unnamed_575
Caption: of the data, the clusters of co-expression (subsequently referred to as modules, Supplemental Table **2**)  Supplemental Table 2

Genes (16): EVL, EVX1, FBXL7, HACD3, IL18R1, ING2, ITGB7, LRP1, MATN3, MDC1, MIA, PIGW, RUVBL2, SLCO2A1, ZNF436, ZNF492
Column: 41540_2019_90_MOESM4_ESM.xlsx-BRCA_GeneSets-Unnamed_576
Caption: of the data, the clusters of co-expression (subsequently referred to as modules, Supplemental Table **2**)  Supplemental Table 2

Genes (15): EXTL1, FBXL17, HACL1, IL18RAP, ING3, ITK, LRP4, ME1, MID1, MYDGF, PIMREG, RWDD2B, SLCO3A1, ZNF493, ZNF518A
Column: 41540_2019_90_MOESM4_ESM.xlsx-BRCA_GeneSets-Unnamed_577
Caption: of the data, the clusters of co-expression (subsequently referred to as modules, Supplemental Table **2**)  Supplemental Table 2

Genes (15): EXD3, EYA1, FBXO2, HADH, IL21R, INSIG2, ITLN1, LRRC4C, ME3, MECR, MYH6, PINX1, RXRB, SLIT2, ZNF540
Column: 41540_2019_90_MOESM4_ESM.xlsx-BRCA_GeneSets-Unnamed_578
Caption: of the data, the clusters of co-expression (subsequently referred to as modules, Supplemental Table **2**)  Supplemental Table 2

Genes (16): EYA4, F7, FBXO9, HAT1, IL23A, INTS12, JAK2, LRRC15, MED8, MEF2A, MYO9B, NALF1, SAE1, SMAD6, ZNF506, ZNF589
Column: 41540_2019_90_MOESM4_ESM.xlsx-BRCA_GeneSets-Unnamed_579
Caption: of the data, the clusters of co-expression (subsequently referred to as modules, Supplemental Table **2**)  Supplemental Table 2

Genes (16): F2, FAAH, FBXO15, HBP1, IL32, INTS13, JAK3, LRRC17, MED14, NAA10, NALF2, PITRM1, SAFB, SNCAIP, ZNF514, ZNF621
Column: 41540_2019_90_MOESM4_ESM.xlsx-BRCA_GeneSets-Unnamed_580
Caption: of the data, the clusters of co-expression (subsequently referred to as modules, Supplemental Table **2**)  Supplemental Table 2

Genes (17): F2RL3, FAAH2, FBXO36, HCCS, INPP5D, INTS14, JAKMIP1, LRRC32, MEGF6, MEIG1, MLIP, NACC1, PKMYT1, SAMD1, SNRK, ZNF549, ZNF638
Column: 41540_2019_90_MOESM4_ESM.xlsx-BRCA_GeneSets-Unnamed_581
Caption: of the data, the clusters of co-expression (subsequently referred to as modules, Supplemental Table **2**)  Supplemental Table 2

Genes (17): F9, FAH, FBXW4, HCFC2, INSL3, IPO8, JAML, LRRC75A, MEGF10, MELK, MLXIP, NACC2, PLAGL2, SAMD4B, SNTG2, ZNF558, ZNF641
Column: 41540_2019_90_MOESM4_ESM.xlsx-BRCA_GeneSets-Unnamed_582
Caption: of the data, the clusters of co-expression (subsequently referred to as modules, Supplemental Table **2**)  Supplemental Table 2

Genes (14): FAM184A, FBXW8, IPCEF1, KBTBD8, LSAMP, MEIS1, MMGT1, NADK, PLCXD1, SAYSD1, SNX31, TMT1B, ZNF559, ZNF692
Column: 41540_2019_90_MOESM4_ESM.xlsx-BRCA_GeneSets-Unnamed_583
Caption: of the data, the clusters of co-expression (subsequently referred to as modules, Supplemental Table **2**)  Supplemental Table 2

Genes (17): F13B, FAIM2, FDXACB1, HDAC8, IQCB1, IRF1, KCNA3, LINGO2, LSM11, MEIS2, MMP7, NADSYN1, PLK1, SBNO2, SLC71A2, SOBP, ZNF562
Column: 41540_2019_90_MOESM4_ESM.xlsx-BRCA_GeneSets-Unnamed_584
Caption: of the data, the clusters of co-expression (subsequently referred to as modules, Supplemental Table **2**)  Supplemental Table 2

Genes (17): FABP1, FAM3B, FER1L5, HDDC3, INKA2, IQGAP1, IRF2, KCNAB2, LIPG, LTBP2, METRNL, MOB3B, NAT10, PLK4, SCAF1, SOCS2, ZNF563
Column: 41540_2019_90_MOESM4_ESM.xlsx-BRCA_GeneSets-Unnamed_585
Caption: of the data, the clusters of co-expression (subsequently referred to as modules, Supplemental Table **2**)  Supplemental Table 2

Genes (15): FABP3, FAM47E-STBD1, FFAR2, HDX, IRAK4, IRF3, KCNE3, LMO4, LUM, MFAP2, MOCOS, NAT14, PLP2, ZNF564, ZNF862
Column: 41540_2019_90_MOESM4_ESM.xlsx-BRCA_GeneSets-Unnamed_586
Caption: of the data, the clusters of co-expression (subsequently referred to as modules, Supplemental Table **2**)  Supplemental Table 2

Genes (16): FAM53A, FANCC, FGD3, HEATR5A, IRF5, ISCA1, KCNJ10, LUZP1, MFAP5, MPHOSPH6, NCBP2AS2, PNP, SORBS1, TLCD3B, ZNF577, ZRSR2
Column: 41540_2019_90_MOESM4_ESM.xlsx-BRCA_GeneSets-Unnamed_587
Caption: of the data, the clusters of co-expression (subsequently referred to as modules, Supplemental Table **2**)  Supplemental Table 2

Genes (17): DIPK1C, FBLL1, FGF10, GARIN5A, HEATR5B, IRF8, ISCU, KCNK13, LXN, MFRP, MPL, NCDN, PNPT1, SEC61A1, SOX7, ZNF611, ZSWIM8
Column: 41540_2019_90_MOESM4_ESM.xlsx-BRCA_GeneSets-Unnamed_588
Caption: of the data, the clusters of co-expression (subsequently referred to as modules, Supplemental Table **2**)  Supplemental Table 2

Genes (13): FAM81B, FBXO40, HECTD1, ISG20, ITPKA, KCNN1, LY6H, MFSD2B, NCLN, POC1A, SELENON, SOX17, ZNF626
Column: 41540_2019_90_MOESM4_ESM.xlsx-BRCA_GeneSets-Unnamed_589
Caption: of the data, the clusters of co-expression (subsequently referred to as modules, Supplemental Table **2**)  Supplemental Table 2

Genes (14): FCAR, FGF13, HECTD2, ITGA4, JADE3, KDM2B, MAFB, MPPED2, NCOR2, PODXL2, SACK1E, SELENOW, SOX18, ZNF627
Column: 41540_2019_90_MOESM4_ESM.xlsx-BRCA_GeneSets-Unnamed_590
Caption: of the data, the clusters of co-expression (subsequently referred to as modules, Supplemental Table **2**)  Supplemental Table 2

Genes (14): FETUB, FGFR2, HELQ, ITGAL, KIF21B, MAGEH1, MICAL2, MIS18A, MPZL2, NCS1, POFUT2, SERTAD1, SPARCL1, ZNF652
Column: 41540_2019_90_MOESM4_ESM.xlsx-BRCA_GeneSets-Unnamed_591
Caption: of the data, the clusters of co-expression (subsequently referred to as modules, Supplemental Table **2**)  Supplemental Table 2

Genes (16): FEV, FGFR3, HERC1, ITGAM, JMY, KIR2DL4, MAGEL2, MICU3, MIS18BP1, MPZL3, NALF1, NDST1, POLA1, SPATA22, TSLIG3C, ZNF665
Column: 41540_2019_90_MOESM4_ESM.xlsx-BRCA_GeneSets-Unnamed_592
Caption: of the data, the clusters of co-expression (subsequently referred to as modules, Supplemental Table **2**)  Supplemental Table 2

Genes (14): EEIG1, FEZF2, FGFR4, HERC4, ITGAX, KANSL2, MKI67, MRAP2, NALF2, NDUFA3, POLA2, SF3A2, SPESP1, ZNF669
Column: 41540_2019_90_MOESM4_ESM.xlsx-BRCA_GeneSets-Unnamed_593
Caption: of the data, the clusters of co-expression (subsequently referred to as modules, Supplemental Table **2**)  Supplemental Table 2

Paper: PMC6459838 (part 9 of 35)
